Source: Rummagene, which extracts columns of genes from supplementary tables. Genes are given as human symbols even where the study used another organism, and not in the table's order.

Genes (12): MRC1, SELPLG, FCGRT, CD7, MTOR, MST1R, NFKB2, CD81, TLR2, CSF2RB, ITGAX, GYPE
Column: 41467_2020_Article_16115.nxml--Gene
Caption: To screen for somatic mutations, a customized immunity and inflammation-related gene sequencing panel (immunogene panel)**1**  Somatic mutations discovered in CD4+ T cells in the index patient, detected from 2013 sampleMTORTLR2GYPEFCGRTITGAXCD81CSF2RBMST1RNFKB2MRC1CD7SELPLG

Paper: PMC7206083
